Paper: PMC4876112
Gene lists read by software from the paper's tables and supplementary files (Rummagene). Names were converted to human gene symbols, whatever the organism studied; row order is not kept.

Column: Table1.DOCX-0-Gene
Caption: Exome sequencing was used to examine expressed portions of **1**  Click here for additional data file
Genes (25): ACAA2, ARK2N, ATP5F1A, CFAP53, CTIF, CXXC1, DYM, ELOA2, EPG5, HAUS1, HDHD2, IER3IP1, KATNAL2, LIPG, LOXHD1, MAPK4, MBD1, MYO5B, PIAS2, PSTPIP2, SKA1, SMAD2, SMAD7, ST8SIA5, ZBTB7C

Column: fgene-07-00088.nxml--Gene; fgene-07-00088.nxml--Unnamed_1
Caption: SNPs vs. NSCL/P risk, represented in terms of odds ratios of mutant genotypes (Table **5**)  Results for the SNPs found significant using snpStats in the genotype-phenotype association analysis between SNPs vs. NSCL/P risk, represented in terms of odds ratios of mutant genotypesGeneLOXHD1SKA1SMAD7MYO5BSCARNA17CTIF
Genes (5): CTIF, LOXHD1, MYO5B, SKA1, SMAD7

Column: fgene-07-00088.nxml--Gene_name
Genes (14): ARK2N, ATP5F1A, CTIF, CXXC1, DCC, ELOA2, LIPG, LOXHD1, MYO5B, PSTPIP2, SKA1, SMAD2, SMAD7, ZBTB7C
